Paper: PMC10119302
Source: Rummagene, which extracts columns of genes from supplementary tables. Genes are given as human symbols even where the study used another organism, and not in the table's order.

Column: 41389_2023_468_MOESM8_ESM.xlsx-Table_S7-Unnamed_9
Caption: after anti-PD-1 therapy, while it significantly decreased in HBV–#1 (Fig. 3F and Supplementary Table **7**)  Table S7
Genes (2464): A1BG, AARSD1, ABCA1, ABCB4, ABCF1, ABCF2, ABCG1, ABHD14B, ABHD17A, ABHD17B, ABRACL, ABT1, ACADM, ACAP1, ACBD3, ACBD6, ACO2, ACP5, ACTB, ACTG1, ACTR3, ACTR6, ADAM19, ADAM28, ADARB1, ADD3, ADGRE5, ADH5, ADK, ADNP2, ADPGK, ADRM1, AEBP1, AFF1, AFF3, AFF4, AFTPH, AGFG1, AHCY, AHCYL1, AHNAK, AHSA1, AIDA, AIM2, AIMP1, AIP, AKAP11, AKAP13, AKIRIN1, AKIRIN2, AKR1A1, AKR1B1, AKT2, AKT3, ALG13, ALKBH7, ALOX5, ALOX5AP, AMD1, ANAPC5, ANGPTL1, ANKHD1, ANKRD12, ANKRD13A, ANKRD13D, ANKRD44, ANKRD49, ANP32A, ANP32E, ANXA1, ANXA11, ANXA2, ANXA6, ANXA7, AP1B1, AP1M1, AP2B1, AP2M1, AP2S1, AP3B1, AP3D1, APBB1, APBB1IP, APEX1, APLP2, APOBEC3C, APOBEC3G, APOLD1, APPL2, AREG, ARF1, ARF5, ARF6, ARFGEF2, ARGLU1, ARHGAP17, ARHGAP24, ARHGAP25, ARHGAP30, ARHGAP4, ARHGAP45, ARHGAP5, ARHGAP9, ARHGDIA, ARHGDIB, ARHGEF1, ARID1B, ARID5A, ARID5B, ARL11, ARL14EP, ARL2, ARL4A, ARL4C, ARL4D, ARL5B, ARL6IP4, ARL6IP5, ARL8A, ARPC1B, ARPC3, ARPC5, ARPP19, ARRDC2, ARRDC3, ASB8, ASF1A, ASL, ASXL1, ATAD2, ATAD2B, ATF1, ATF4, ATF6, ATF6B, ATF7IP, ATF7IP2, ATG12, ATG14, ATG4C, ATG9A, ATIC, ATL2, ATOSA, ATP1B3, ATP2A3, ATP2B1, ATP5F1A, ATP5F1B, ATP5F1D, ATP5F1E, ATP5IF1, ATP5MC1, ATP5MC2, ATP5ME, ATP5MF, ATP5MK, ATP5PB, ATP5PD, ATP5PF, ATP5PO, ATP6V0B, ATP6V0E1, ATP6V1D, ATP6V1G1, ATRX, ATXN1, ATXN10, ATXN2L, ATXN7L3B, AUTS2, B2M, B4GALT1, BACC1, BACH1, BACH2, BAG5, BANF1, BASP1, BAX, BAZ2A, BBIP1, BBLN, BCAP31, BCAS2, BCAS4, BCCIP, BCL10, BCL11A, BCL2, BCL2A1, BCL2L11, BCL6, BCL7A, BCLAF1, BDP1, BECN1, BEND5, BEX4, BIN1, BIRC2, BIRC3, BIRC6, BLK, BLNK, BLOC1S1, BLOC1S2, BLOC1S4, BLOC1S6, BMI1, BMP2K, BNIP1, BNIP2, BOD1L1, BOLA2B, BORCS5, BRAF, BRD1, BRD10, BRD2, BRD3, BRD4, BRD7, BRD9, BRI3, BRK1, BRWD1, BSDC1, BSG, BST2, BTAF1, BTBD2, BTF3, BTF3L4, BTG1, BTG2, BTG3, BTK, BTLA, BTN2A2, BTN3A2, BZW1, C12orf42, C16orf54, C19orf25, C19orf53, C1orf162, C1orf56, C3orf38, C6orf120, C6orf62, C8orf33, C9orf72, CA5B, CACYBP, CALHM6, CALM1, CALM2, CALR, CAMK1D, CAMK2D, CAMK2G, CAND1, CAP1, CAPG, CAPN1, CAPN7, CAPNS1, CAPZA1, CAPZB, CARD11, CARD16, CASC3, CASP1, CASP8, CAST, CAT, CBFA2T2, CBL, CBLB, CBLL1, CBX3, CBX6, CCDC107, CCDC141, CCDC174, CCDC186, CCDC191, CCDC50, CCDC59, CCDC6, CCDC66, CCDC69, CCDC82, CCDC90B, CCL3, CCM2, CCNB1IP1, CCND3, CCNDBP1, CCNG1, CCNH, CCNI, CCNL1, CCNL2, CCNT1, CCNY, CCR6, CCR7, CCS, CCSAP, CCT2, CCT3, CCT5, CCT6A, CCT7, CCT8, CD180, CD19, CD1C, CD22, CD24, CD2BP2, CD37, CD40, CD44, CD48, CD52, CD53, CD55, CD58, CD69, CD72, CD74, CD79A, CD79B, CD81, CD82, CD83, CD99, CDC40, CDC42, CDC42SE2, CDC5L, CDC73, CDCA7L, CDK12, CDK13, CDK14, CDK16, CDK19, CDK2AP2, CDK5RAP1, CDKN1A, CDKN1B, CDKN2AIP, CDKN2D, CDS2, CDV3, CDYL, CEBPB, CEBPZ, CELF2, CEMIP2, CENPB, CENPC, CEP120, CEP170, CEP57, CEPT1, CFAP298, CFL1, CFLAR, CHCHD10, CHCHD2, CHCHD3, CHD1, CHD2, CHD6, CHI3L2, CHMP1B, CHMP4A, CHMP4B, CHMP5, CHPT1, CHRAC1, CHST11, CHURC1, CIAO2A, CIRBP, CIRSR, CITED2, CLCN4, CLDND1, CLEC2B, CLEC2D, CLIC1, CLIC4, CLINT1, CLK1, CLK3, CLK4, CLNS1A, CLPP, CLPX, CLTA, CMIP, CMPK1, CMSS1, CMTM6, CNBP, CNN2, CNOT1, CNOT4, CNPY3, CNTNAP2, COA1, COA3, COBLL1, COCH, COG3, COL19A1, COMMD3, COMMD5, COMMD8, COPA, COPE, COPS2, COPS4, COPS6, COPS8, COPS9, COQ10B, CORO1A, COTL1, COX14, COX16, COX19, COX20, COX5B, COX6A1, COX6B1, COX7A2, COX8A, CPEB4, CPNE1, CPNE5, CPSF6, CR2, CRBN, CREBBP, CREBRF, CREBZF, CREM, CRIP1, CRIP2, CSDE1, CSGALNACT2, CSK, CSNK1D, CSNK1G2, CSNK1G3, CSNK2A1, CSNK2A2, CSNK2B, CSRNP1, CST3, CSTB, CTBP1, CTC1, CTDNEP1, CTDSP1, CTNNB1, CTR9, CTSA, CTSC, CTSH, CTSZ, CUL3, CUTA, CWC22, CWC25, CWF19L2, CXCL8, CXCR4, CXCR5, CXXC5, CYB561A3, CYB5R4, CYBA, CYBB, CYBC1, CYC1, CYCS, CYLD, CYP51A1, CYSLTR1, CYTH1, CYTH4, CYTIP, DAD1, DAPP1, DAXX, DAZAP2, DBF4, DBI, DBP, DCAF16, DCAF7, DCLRE1C, DCP1A, DCTN2, DCTN6, DCTPP1, DCUN1D1, DCXR, DDB2, DDHD1, DDIT3, DDIT4, DDX17, DDX21, DDX24, DDX27, DDX39B, DDX3X, DDX5, DDX54, DDX6, DDX60, DEF6, DEF8, DEK, DENND3, DENND4A, DENND4C, DGKD, DGLUCY, DGUOK, DHRS7, DHX36, DHX40, DHX9, DIPK1B, DKC1, DLG1, DLST, DMAC2L, DMAP1, DNAAF2, DNAJA1, DNAJB1, DNAJB14, DNAJB6, DNAJB9, DNAJC10, DNAJC15, DNAJC2, DNAJC21, DNAJC4, DNAJC8, DNM1L, DNMBP, DNMT1, DOCK2, DOCK8, DPP7, DPP8, DPY30, DSP, DTNBP1, DUSP1, DUSP2, DUSP5, DUSP6, DUSP8, DUT, DYNC1I2, DYNC1LI2, DYNLL1, DYNLL2, DYNLRB1, DYNLT3, DYRK1A, E2F5, EAF2, EAPP, EBF1, EBP, ECD, ECH1, ECHDC1, ECHS1, ECI1, EDEM1, EDF1, EEF1A1, EEF1D, EEF1G, EEF2, EEIG1, EFCAB14, EFHD2, EGLN2, EGR1, EIF1, EIF1AD, EIF1AX, EIF1AY, EIF1B, EIF2AK3, EIF2D, EIF2S2, EIF2S3, EIF3B, EIF3F, EIF3G, EIF3H, EIF3J, EIF3K, EIF3L, EIF4A1, EIF4A2, EIF4A3, EIF4B, EIF4EBP3, EIF4G1, EIF4G2, EIF4H, EIF5, EIF5A, ELAVL1, ELF1, ELK3, ELK4, ELL2, ELMO1, ELOA, ELP4, EMB, EMC4, EML6, EMP3, ENC1, ENDOV, ENO1, ENPP4, ENSA, ENY2, EP300, EPB41, EPC1, EPC2, EPHB6, EPN1, EPRS1, EPS15, EPS15L1, ERBIN, ERGIC3, ERH, ERICH1, ERP29, ERP44, ERV3-1, ERVK3-1, ESCO1, ESD, ESF1, ETF1, ETFA, ETFB, ETHE1, ETS1, ETV6, EVI2B, EVL, EWSR1, EXOC6, EXOSC6, EZH1, EZH2, EZR, FADS3, FAF2, FAM107B, FAM111A, FAM111B, FAM120A, FAM133B, FAM177B, FAM32A, FAM3C, FAM53B, FAM53C, FAM76B, FAM91A1, FBL, FBXL17, FBXL3, FBXO22, FBXO33, FBXW4, FBXW7, FCER2, FCGR2B, FCHSD2, FCMR, FCRL1, FCRL2, FCRLA, FDPS, FEM1B, FERMT3, FGD2, FGD3, FGR, FILIP1L, FIP1L1, FKBP1A, FKBP3, FLI1, FLNA, FLOT2, FMC1, FMR1, FNBP1, FNIP1, FOS, FOSB, FOXJ3, FOXK1, FOXN3, FOXO1, FOXO3, FOXP1, FRA10AC1, FRAT2, FRG1, FSAF1, FTL, FXYD1, FXYD5, FYTTD1, G3BP2, GABARAP, GABBR1, GADD45B, GADD45GIP1, GAPDH, GAPT, GARRE1, GATAD2A, GBP5, GCA, GDI2, GGA2, GGNBP2, GHITM, GLIPR1, GLO1, GLOD4, GLRX, GLRX3, GLS, GLTP, GMEB1, GMFG, GNA12, GNA13, GNAI2, GNAS, GNB1, GNB5, GNG11, GNG2, GNG5, GNG7, GNL3, GNPAT, GNPTAB, GOLGA4, GOLGA8A, GOLGA8B, GOLGB1, GOPC, GORASP2, GOSR1, GP1BB, GPATCH11, GPATCH4, GPBP1, GPCPD1, GPR160, GPR174, GPR183, GPS2, GPSM2, GPSM3, GRAMD1A, GRB2, GRK2, GRK3, GRK6, GRN, GSAP, GSPT2, GSTK1, GSTO1, GSTP1, GTF2A2, GTF2B, GTF2I, GTF3A, GTPBP4, GTPBP6, GYPC, H1-10, H1-2, H1-4, H2AC16, H2AC19, H2AC20, H2AC6, H2AX, H2AZ1, H2AZ2, H3-3A, H3-3B, H3C4, H4C3, H4C5, HADH, HADHB, HAPSTR1, HAX1, HBP1, HCK, HDAC1, HDAC8, HDAC9, HDDC3, HDGF, HEBP2, HECA, HERC2, HERC4, HERPUD1, HERPUD2, HES1, HEXB, HEXD, HEXIM1, HHEX, HIF1A, HIGD2A, HIP1R, HIVEP1, HIVEP2, HLA-A, HLA-B, HLA-C, HLA-DMA, HLA-DMB, HLA-DOB, HLA-DPA1, HLA-DPB1, HLA-DQA1, HLA-DQA2, HLA-DQB1, HLA-DQB2, HLA-DRA, HLA-DRB1, HLA-DRB5, HLA-F, HM13, HMBOX1, HMGA1, HMGB1, HMGB2, HMGCS1, HMGN1, HMGN2, HNRNPA0, HNRNPA1, HNRNPA1L3, HNRNPA2B1, HNRNPA3, HNRNPAB, HNRNPC, HNRNPD, HNRNPDL, HNRNPF, HNRNPH1, HNRNPH2, HNRNPH3, HNRNPK, HNRNPL, HNRNPM, HNRNPUL1, HNRNPUL2, HPRT1, HRK, HS3ST1, HSD17B11, HSH2D, HSP90B1, HSPA13, HSPA1A, HSPA4, HSPA5, HSPA8, HSPA9, HSPB1, HSPD1, HUS1, HVCN1, HYCC1, IAH1, ICA1L, ICAM2, ICAM3, ICOSLG, ID1, ID2, ID3, IDH3G, IDI1, IDS, IER2, IER3, IER5, IFI16, IFI27L2, IFI30, IFI35, IFI44L, IFITM1, IFITM2, IFNGR1, IFRD1, IFT25, IFT27, IGBP1, IK, IKZF1, IKZF3, IKZF5, IL10RA, IL16, IL1B, IL27RA, IL2RG, IL4R, IL6ST, ILK, ILRUN, IMMT, IMP3, IMPDH2, ING3, ING4, INO80, INO80D, INO80E, INPP5D, INTS1, INTS11, INTS3, INTS6, IP6K1, IQGAP1, IQSEC1, IRAG2, IRAK4, IRF1, IRF2, IRF2BP2, IRF3, IRF7, IRF8, IRF9, IRS2, ISCA1, ISCU, ISG15, ISG20, IST1, ITGA4, ITGB1, ITGB1BP1, ITGB2, ITGB7, ITM2B, ITPR1, ITSN2, JAK1, JARID2, JCHAIN, JMJD1C, JMJD6, JMY, JOSD1, JPT1, JUN, JUNB, JUND, JUP, KANSL1, KAT5, KAT6A, KAT6B, KAT7, KATNA1, KATNBL1, KBTBD2, KBTBD8, KCMF1, KCNG1, KCTD7, KDM2A, KDM4B, KDM4C, KDM5B, KDM5C, KDM6B, KDM7A, KGD4, KHDRBS2, KHSRP, KIAA0040, KIF5B, KIN, KLF10, KLF13, KLF2, KLF4, KLF6, KLF7, KLF9, KLHL18, KLHL24, KLHL6, KLRK1, KMT2A, KMT2B, KMT2C, KMT2E, KPNA4, KPNA5, KPNB1, KRAS, KRCC1, KRR1, KRT10, KRTCAP2, KTN1, KXD1, KYNU, LAMP1, LAMTOR1, LAMTOR2, LAMTOR4, LAPTM4A, LAPTM5, LARP7, LASP1, LAT2, LATS1, LBH, LCP1, LDHA, LDHB, LDLRAD4, LENG8, LEPROTL1, LFNG, LGALS1, LGALS9, LHPP, LILRA4, LIMD1, LIMD2, LITAF, LLPH, LMAN2, LMBRD1, LMO4, LPGAT1, LPP, LRRC58, LRRFIP1, LSM10, LSM2, LSM3, LSM6, LSP1, LST1, LTA4H, LTB, LTN1, LTV1, LUC7L, LUC7L3, LY6E, LY9, LYL1, LYN, LYPLA2, LYSMD2, LYST, LYZ, M6PR, MAD1L1, MAF1, MAGED2, MAGOH, MAML2, MAP1LC3B, MAP2K2, MAP3K1, MAP3K2, MAP3K3, MAP3K8, MAP4, MAP4K1, MAP4K2, MAP4K4, MAPK1IP1L, MAPK6, MAPK8IP3, MAPKAPK2, MAPRE1, MARCKS, MARF1, MAZ, MBD2, MBD4, MBNL2, MBNL3, MCL1, MCM3AP, MCM7, MCTP2, MCTS1, MDH1, MDM4, MEA1, MEAF6, MECP2, MED10, MED13, MED13L, MED23, MED30, MED4, MEF2A, MEF2C, MEF2D, MEPCE, METAP2, METRNL, METTL17, METTL21A, METTL23, METTL5, MEX3C, MFF, MFNG, MFSD1, MGAT5, MICOS10, MICOS13, MIDEAS, MIDN, MIER1, MIF, MIS18BP1, MITD1, MKNK2, MLF2, MLLT6, MLX, MMP24OS, MNDA, MOB1A, MOB3A, MOGS, MORF4L1, MPEG1, MPHOSPH8, MPLKIP, MPRIP, MRFAP1, MRPL12, MRPL18, MRPL19, MRPL20, MRPL3, MRPL34, MRPL43, MRPL46, MRPL47, MRPL50, MRPL51, MRPL54, MRPS10, MRPS12, MRPS18B, MRPS18C, MRPS23, MRPS24, MRPS31, MRPS34, MRPS6, MS4A1, MSH3, MSH6, MSI2, MSL1, MSL2, MT-ATP6, MT-ATP8, MT-CO1, MT-CO2, MT-CO3, MT-CYB, MT-ND1, MT-ND2, MT-ND3, MT-ND4, MT-ND4L, MT-ND5, MT-ND6, MTCH1, MTCH2, MTDH, MTF2, MTG1, MTIF2, MTIF3, MTMR6, MTPN, MTREX, MTRFR, MTSS1, MVP, MX2, MXD4, MXI1, MYADM, MYC, MYH9, MYL12A, MYL6, MYL9, MYLIP, MYO1E, MYO1F, MYO1G, MYO9B, MYSM1, MZB1, MZT2B, N4BP2L1, NAA10, NAA50, NAGK, NAMPT, NAP1L1, NAP1L4, NASP, NAXE, NCBP2AS2, NCF1, NCK2, NCKAP1L, NCOA4, NCOR1, NCR3, NDE1, NDST2, NDUFA11, NDUFA12, NDUFA13, NDUFA7, NDUFA8, NDUFAB1, NDUFAF3, NDUFB11, NDUFB3, NDUFB4, NDUFB5, NDUFB8, NDUFB9, NDUFC1, NDUFC2, NDUFS2, NDUFS3, NDUFS5, NDUFS7, NDUFS8, NDUFV1, NDUFV2, NECAP1, NECAP2, NEDD8, NEDD9, NEIL1, NEK8, NELFCD, NEMF, NEU1, NFATC2, NFE2L2, NFIL3, NFKB2, NFKBIA, NFKBID, NFKBIE, NFKBIZ, NFYB, NHLRC3, NIBAN3, NIFK, NIN, NIPBL, NLRP1, NME2, NMT1, NOC2L, NOL7, NOL8, NOM1, NOP10, NOP53, NOP56, NOSIP, NOTCH2NLA, NR1D2, NR1H2, NR3C1, NR4A1, NR4A2, NRIP1, NSF, NSMCE3, NSRP1, NT5C, NT5C3A, NUB1, NUBP1, NUCB1, NUCKS1, NUCLEOLIN, NUDC, NUDT22, NUDT3, NUDT4, NUDT5, NUFIP2, NUP107, NUP160, NUP88, NXT1, OARD1, OAS1, OCIAD1, OCIAD2, ODC1, ODF2L, OFD1, OGA, OGFRL1, OPA1, ORAI1, ORAI2, ORMDL1, OSBP, OSBPL10, OSBPL8, OSER1, OSGEP, OSTC, OSTF1, OTUB1, OTUD1, OTUD5, OTUD6B, OTULIN, OXA1L, OXCT1, P2RX5, P2RY10, PA2G4, PABPC1, PABPC4, PABPN1, PACS1, PAFAH1B2, PAGR1, PAIP2, PAK2, PANK3, PAQR3, PARK7, PARP1, PARP14, PARP8, PARVB, PATJ, PATL1, PATL2, PAWR, PAX5, PAXBP1, PBX2, PCBP1, PCBP2, PCDH9, PCF11, PCGF5, PCMT1, PCMTD1, PCMTD2, PCNT, PCSK7, PDAP1, PDCD10, PDCD6, PDCD7, PDE4B, PDHB, PDIA3, PDLIM1, PDS5A, PDXDC1, PEG10, PELI1, PER1, PET100, PEX2, PEX26, PFDN6, PFKL, PFN1, PGAM1, PGK1, PGRMC2, PHACTR1, PHACTR4, PHB2, PHC1, PHF10, PHF14, PHF20L1, PHF23, PHF3, PHF5A, PHIP, PHPT1, PHTF2, PIAS1, PIAS2, PICALM, PIGBOS1, PIH1D1, PIK3C2A, PIK3CA, PIK3IP1, PIK3R1, PIKFYVE, PILRB, PIM2, PIM3, PIN4, PIP4K2A, PIP4P2, PITHD1, PITPNB, PKHD1L1, PKIG, PKM, PKN1, PLAAT4, PLAC8, PLCG2, PLCL2, PLD4, PLEC, PLEK, PLEKHA2, PLEKHA3, PLEKHF2, PLEKHG1, PLEKHM2, PLEKHO1, PLIN2, PLP2, PLPP5, PLRG1, PMAIP1, PMF1, PMM2, PMPCB, PNISR, PNKP, PNO1, PNOC, PNRC1, PNRC2, POLD4, POLK, POLM, POLR1F, POLR2A, POLR2E, POLR2G, POLR2J3, POLR2L, POLR3E, POMP, POP5, POU2AF1, POU2F2, PPBP, PPDPF, PPIA, PPIG, PPM1G, PPM1K, PPP1CA, PPP1CB, PPP1CC, PPP1R10, PPP1R11, PPP1R12A, PPP1R14A, PPP1R14B, PPP1R15A, PPP1R15B, PPP1R16B, PPP1R18, PPP1R35, PPP1R3E, PPP1R9B, PPP2CA, PPP2R1A, PPP2R2D, PPP2R5C, PPP3CA, PPP4C, PPP4R3A, PPP6R2, PPTC7, PRCP, PRDM2, PRDM4, PRDX1, PRDX5, PRDX6, PREX1, PRIM1, PRKACB, PRKAR1A, PRKCB, PRKCD, PRKCE, PRKCSH, PRKD3, PRMT1, PRMT2, PRMT9, PRP4K, PRPF18, PRPF19, PRPF31, PRPF38B, PRPF40A, PRPSAP2, PRR13, PRR7, PRRC2B, PRRC2C, PRXL2C, PSAP, PSIP1, PSMA4, PSMA5, PSMA6, PSMA7, PSMB1, PSMB10, PSMB2, PSMB3, PSMB6, PSMB7, PSMB8, PSMB9, PSMC4, PSMD13, PSMD3, PSMD4, PSMD8, PSME1, PSME2, PTAR1, PTBP1, PTCH2, PTGER4, PTGES3, PTK2B, PTMA, PTP4A2, PTPN1, PTPN11, PTPN12, PTPN6, PTPN7, PTPRC, PTPRN2, PUF60, PURA, PURB, PWP1, PWWP2A, PWWP2B, PYCARD, PYCR2, PYURF, QKI, QRSL1, QSOX2, R3HDM1, R3HDM2, R3HDM4, RAB11A, RAB11FIP1, RAB1A, RAB21, RAB29, RAB2A, RAB30, RAB31, RAB4B, RAB5A, RAB7A, RAB9A, RABAC1, RABEP1, RABGAP1L, RABGGTB, RAC2, RACK1, RAD23A, RAD50, RALBP1, RAN, RANBP2, RAP1B, RAP2C, RAPGEF1, RAPGEF6, RASGEF1B, RASGRP3, RB1, RB1CC1, RBBP4, RBBP6, RBBP7, RBL2, RBM15, RBM18, RBM22, RBM23, RBM26, RBM3, RBM33, RBM34, RBM38, RBM39, RBM48, RBM6, RBM7, RBM8A, RBMX, RBMX2, RBX1, RC3H1, RCC2, RCHY1, RCN2, RCSD1, REEP5, REL, REPIN1, RERE, RESF1, REST, REXO1, RFC1, RFX5, RGCC, RGPD5, RGS1, RGS10, RGS19, RGS2, RHEB, RHOA, RHOB, RHOF, RHOG, RHOH, RHOQ, RIC3, RIPK2, RIPOR2, RLF, RLIM, RMND5A, RNASE6, RNASEH1, RNASEH2B, RNASEK, RNASET2, RNF115, RNF138, RNF139, RNF141, RNF144B, RNF145, RNF149, RNF167, RNF169, RNF181, RNF187, RNF19A, RNF220, RNF38, RNF44, RNF6, RNGTT, RNH1, RNMT, RNPEP, RNPS1, ROCK1, ROCK2, ROMO1, RP9, RPA2, RPA3, RPAP3, RPGR, RPL13, RPL13A, RPL15, RPL19, RPL21, RPL22L1, RPL23, RPL23A, RPL26, RPL27, RPL27A, RPL28, RPL29, RPL3, RPL31, RPL34, RPL35, RPL37A, RPL38, RPL4, RPL6, RPL7, RPL7L1, RPL8, RPL9, RPLP0, RPLP2, RPN2, RPP38, RPS10, RPS11, RPS15A, RPS16, RPS17, RPS18, RPS19, RPS2, RPS20, RPS24, RPS26, RPS27, RPS27L, RPS28, RPS29, RPS3, RPS4X, RPS5, RPS6KA1, RPS6KA3, RPS6KA5, RPS6KB1, RPS8, RPSA, RRAGC, RRAS2, RRBP1, RRP1B, RRP36, RRP7A, RSBN1, RSBN1L, RSL1D1, RSL24D1, RSRC1, RSRC2, RSRP1, RSU1, RTF1, RTN4, RTRAF, RUNX3, RYBP, S100A10, S100A11, S100A4, S100A6, S100A8, S100A9, S1PR4, SAMD8, SAMD9, SAMD9L, SAMM50, SAR1A, SARAF, SASH3, SAT1, SAV1, SBDS, SC5D, SCAF11, SCAF4, SCAF8, SCAMP2, SCAMP3, SCIMP, SCLT1, SCN3A, SCOC, SCP2, SCPEP1, SCX, SDAD1, SDE2, SDF2L1, SDHA, SDHAF3, SDHB, SDHC, SDHD, SDR42E2, SEC11A, SEC13, SEC22B, SEC62, SECISBP2, SEH1L, SEL1L3, SELENOF, SELENOH, SELENOK, SELENOS, SELENOT, SELL, SENP5, SEPHS2, SEPTIN1, SEPTIN6, SEPTIN7, SERBP1, SERF2, SERINC1, SERPINB1, SERTAD1, SERTAD2, SESN1, SESN3, SET, SETBP1, SETD2, SETD7, SETX, SF1, SF3A2, SF3A3, SF3B1, SF3B2, SF3B4, SF3B5, SFMBT1, SFPQ, SFT2D1, SFT2D2, SGK1, SH3BGRL, SH3BGRL3, SH3BP2, SH3BP5, SHISA5, SHISA8, SHKBP1, SHMT2, SIGLEC6, SIK3, SIN3A, SIPA1, SIPA1L1, SIPA1L3, SIRAL2, SIT1, SIVA1, SKIL, SLA, SLAMF6, SLC25A3, SLC25A42, SLC25A45, SLC25A6, SLC2A3, SLC35E3, SLC38A1, SLC38A2, SLC44A2, SLC50A1, SLC5A6, SLC66A2, SLC71A1, SLC75A1, SLIRP, SMAD3, SMAD4, SMAD7, SMAP2, SMARCA2, SMARCA5, SMARCB1, SMARCC2, SMARCD1, SMC5, SMC6, SMCHD1, SMG1, SMIM10L1, SMIM14, SMIM19, SMIM20, SMIM26, SMIM29, SMIM30, SMNDC1, SND1, SNN, SNRNP25, SNRNP27, SNRNP40, SNRPA1, SNRPB, SNRPB2, SNRPC, SNRPD1, SNRPD3, SNRPG, SNRPN, SNW1, SNX17, SNX2, SNX22, SNX3, SNX5, SNX9, SOCS1, SOD2, SON, SORL1, SOS1, SOS2, SOWAHD, SP110, SP140, SP140L, SP3, SPAG7, SPCS1, SPCS2, SPCS3, SPEN, SPG11, SPG21, SPG7, SPIB, SPOCK2, SPOP, SPOPL, SPPL2A, SPTAN1, SPTLC2, SPTY2D1, SQOR, SQSTM1, SREK1, SRGN, SRP54, SRP9, SRPRA, SRRM1, SRRM2, SRRT, SRSF10, SRSF11, SRSF2, SRSF3, SRSF6, SRSF7, SRSF9, SS18, SSPN, SSR1, SSR2, SSR3, SSR4, SSU72, ST3GAL1, ST3GAL2, ST3GAL5, ST6GAL1, STAG3, STARD7, STAT1, STAT6, STIM1, STIM2, STK17A, STK17B, STK24, STK4, STRBP, STT3B, STUB1, STX10, STX5, STX7, STXBP2, SUB1, SUCO, SUGP2, SUGT1, SULF2, SUMO1, SUMO3, SUPT5H, SURF6, SUZ12, SWAP70, SYF2, SYK, SYNC, SYNE2, SYNE3, SYNGR2, SYNRG, SYPL1, SYT17, SYTL1, SYVN1, SZRD1, TAB2, TACC1, TADA2B, TADA3, TAF10, TAF11, TAF15, TAF1D, TAF7, TAGAP, TAGLN2, TALDO1, TAMALIN, TAOK3, TAPBP, TAPT1, TARS3, TASL, TBC1D1, TBC1D10C, TBC1D9, TBCA, TBCC, TBCE, TBL1XR1, TCF12, TCF25, TCF3, TCIRG1, TCL1A, TCL1B, TCOF1, TCP1, TCP11L2, TECR, TENT5C, TEP1, TERF2, TERF2IP, TEX264, TEX9, TFAM, TFRC, TGFB1, TGFBR2, TGOLN2, THADA, THAP11, THAP12, THEMIS2, THOC3, THRAP3, THUMPD1, TIFA, TIMM13, TIMM8B, TIPARP, TKT, TLE1, TLE5, TLN1, TLR10, TM2D3, TM9SF3, TMA16, TMBIM1, TMBIM4, TMBIM6, TMC6, TMC8, TMCO1, TMED2, TMED8, TMED9, TMEM107, TMEM109, TMEM123, TMEM126A, TMEM131L, TMEM134, TMEM165, TMEM170A, TMEM219, TMEM223, TMEM242, TMEM259, TMEM35B, TMEM59, TMEM62, TMEM63A, TMEM80, TMSB10, TMSB4X, TMT1A, TMX1, TNFAIP3, TNFAIP8, TNFRSF13C, TNFRSF14, TNFSF10, TNFSF12, TNIP1, TNIP2, TNKS, TOB1, TOE1, TOMM20, TOMM22, TOP1, TOP2B, TOR1AIP1, TOR3A, TP53INP1, TPD52, TPI1, TPM3, TPRKB, TRA2A, TRA2B, TRAF3IP3, TRAF5, TRAFD1, TRAK1, TRAK2, TRAM1, TRANK1, TRAPPC1, TRAPPC10, TRAPPC2, TRAPPC5, TRIM13, TRIM22, TRIM38, TRIM44, TRIM69, TRIM73, TRIM8, TRIO, TRIP11, TRIP12, TRIR, TRMT10C, TRMT112, TRMT13, TRPM7, TSC1, TSC2, TSC22D3, TSC22D4, TSPAN13, TSPAN33, TSPO, TSPYL1, TSPYL2, TSSC4, TTC1, TTC14, TTC17, TTC19, TTC21B, TTC3, TTC7A, TTC9, TTF1, TTN, TUBA1A, TUBA1B, TUBB, TUBB4B, TUBGCP2, TUFM, TUG1, TULP4, TUT4, TWF2, TXN2, TXNDC5, TXNIP, TXNL1, TYMP, TYW3, TYW5, UBA1, UBA6, UBAC1, UBALD2, UBB, UBC, UBE2D2, UBE2D3, UBE2E2, UBE2H, UBE2I, UBE2J1, UBE2K, UBE2L6, UBE2M, UBE2Q1, UBE2R2, UBE2S, UBE2V1, UBE2W, UBL5, UBL7, UBN1, UBQLN1, UBTF, UBXN1, UCHL5, UCP2, UFC1, UFM1, UGCG, UGP2, UHRF2, UIMC1, UNC50, UNC93B1, UPF2, UPF3B, UQCC2, UQCC3, UQCR10, UQCRB, UQCRC2, URI1, USF2, USF3, USP11, USP12, USP14, USP15, USP16, USP3, USP34, USP6NL, USP7, USP8, USPL1, UTP18, UTP3, UTP6, UTRN, UVRAG, VAMP2, VAMP8, VAV1, VAV3, VCP, VCPKMT, VDAC2, VEGFB, VIM, VKORC1, VMA21, VMA22, VPREB3, VPS13C, VPS28, VPS36, VPS37A, VPS37B, VPS41, VPS4B, VPS51, VRK3, VSIR, VTA1, WAC, WASF2, WBP11, WBP2, WDFY2, WDFY4, WDR11, WDR26, WDR43, WDR48, WDR70, WDR74, WDR82, WDR83OS, WDSUB1, WHAMM, WIPF1, WIPI2, WRNIP1, WSB1, WTAP, XAF1, XIAP, XPA, XPO1, XPO6, XRCC5, XRCC6, XRN1, XRRA1, YBX3, YIPF3, YIPF4, YME1L1, YPEL3, YPEL5, YRDC, YTHDC1, YTHDC2, YTHDF2, YTHDF3, YWHAB, YWHAE, YWHAZ, YY1, ZBTB1, ZBTB10, ZBTB16, ZBTB20, ZBTB21, ZBTB25, ZBTB35, ZBTB43, ZBTB44, ZC3H12D, ZC3H13, ZC3H15, ZC3H7A, ZCCHC10, ZCCHC2, ZDHHC17, ZDHHC20, ZDHHC21, ZDHHC23, ZDHHC5, ZEB2, ZFAND5, ZFC3H1, ZFP14, ZFP36, ZFP36L1, ZFP36L2, ZFP91, ZFPL1, ZFPM1, ZFX, ZKSCAN8, ZNF10, ZNF101, ZNF107, ZNF121, ZNF207, ZNF217, ZNF22, ZNF224, ZNF24, ZNF26, ZNF274, ZNF296, ZNF318, ZNF326, ZNF331, ZNF350, ZNF394, ZNF397, ZNF407, ZNF430, ZNF431, ZNF451, ZNF581, ZNF638, ZNF639, ZNF644, ZNF652, ZNF655, ZNF669, ZNF703, ZNF706, ZNF736, ZNF791, ZNF800, ZNG1A, ZNG1E, ZNHIT1, ZRSR2, ZSWIM7
